Paper: PMC4206456
Gene lists read by software from the paper's tables and supplementary files (Rummagene). Names were converted to human gene symbols, whatever the organism studied; row order is not kept.

Column: pone.0110974.s001.docx-0-Genes
Caption: Tables S1, S2 in **File S1**  File S1 includes Figure S1, Table S1 and Table S2. Figure S1. Long haplotype forms that exhibit evidence of positive selection on chromosome 10 and chromosome 15. Table S1. Candidate index SNPs associated with Type 2 diabetes used in the study. Table S2. Candidate index SNPs associated with obesity used in the study.(DOCX)  Click here for additional data file
Genes (47): BCL11A AP3S2 KCNQ1 GLIS3 IGF2BP2 THADA PAX4 PEPD IRS1 HHEX GRK5 HNF4A SPRY2 ARAP1 LAMA1 TCF7L2 PSMD6 DUSP9 ZFAND6 SRR CDC123 MTNR1B HMGA2 KLF14 ST6GAL1 ANK1 KCNK16 CDKAL1 SDHAF4 ADAMTS9 MAEA TP53INP1 WFS1 HNF1A GRB14 FTO PTPRD ZFAND3 HMG20A VPS26A JAZF1 ZBED3 SLC30A8 RASGRP1 PRC1 CCNQ HNF1B

Column: pone.0110974.s001.docx-1-Genes
Genes (7): FTO NRXN3 OLFM4 NCAM2 KCNMA1 HOXB5 MC4R
